Paper: PMC9905865
Source: Rummagene, which extracts columns of genes from supplementary tables. Genes are given as human symbols even where the study used another organism, and not in the table's order.

Column: ad-35-32-s003.xls-Supplementary_Table_3-Unnamed_7
Caption: significantly different. The representatively frequent SNPs related to psoriasis in Koreans are shown in **Supplementary Table 3**  Supplementary Table 3The representatively frequent SNPs related to psoriasis in Koreans
Genes (24): ADAM19, B3GNT2, CAMK2G, CARD14, CDKAL1, ELMO1, ELOA, ETS1, FUT2, IKBKE, IL12B, IL23R, IL31, LRRC43, RAP1GAP2, RPS26, RUNX3, SLC45A1, TAGAP, TNFAIP3, UBLCP1, YDJC, ZC3H12C, ZMIZ1

Column: ad-35-32-s003.xls-Supplementary_Table_3-Unnamed_11
Genes (16): ADAM19, CAMK2G, CDKAL1, ELMO1, ELOA, ETS1, FBXL19, FUT2, IKBKE, LRRC43, RAP1GAP2, RDX, RPS26, TNFAIP3, UBE2L3, ZMIZ1

Column: ad-35-32-s001.xls-Supplementary_Table_1-Unnamed_14
Caption: one of the “psoriasis” or “psoriasis vulgaris” related trait were included in this study (**Supplementary Table 1**)  Supplementary Table 1Risk SNPs associated with psoriasis
Genes (74): ABHD5, ACO1, ADAM19, ADO, AKAP13, B3GNT2, BHLHE40, BTD, CAMK2G, CARD14, CDKAL1, CHUK, COG6, CSMD1, EBF1, ELMO1, ELOA, ERAP1, ETS1, EXOC2, FUT2, HLA-C, ICAM5, IFIH1, IFNLR1, IKBKE, IL12B, IL13, IL23A, IL23R, IL31, KCNH7, KLF13, KLF4, LCE3A, LCE3D, LRRC43, LRRC7, NFKBIA, NFKBIZ, NOS2, PDE4A, PLCL2, POLI, PRDX5, PTPN2, QTRT1, RAP1GAP2, REL, REV3L, RIGI, RNF114, RPS26, RUNX3, SDC4, SLC45A1, SLC60A2, SLIT3, SPATA2, STAT2, TAGAP, TNFAIP3, TNIP1, TP63, TRAF3IP2, TSC1, TYK2, UBE2L3, UBLCP1, YDJC, ZC3H12C, ZMIZ1, ZNF365, ZNF816

Column: ad-35-32-s001.xls-Supplementary_Table_1-Unnamed_17
Caption: one of the “psoriasis” or “psoriasis vulgaris” related trait were included in this study (**Supplementary Table 1**)  Supplementary Table 1Risk SNPs associated with psoriasis
Genes (20): ANXA6, BRAP, CCDC88B, EBF1, ERBB3, FYN, IFIH1, IL12RB2, LARS2, LCE3A, LCE3D, LRRC43, P3H2, PLAU, PTPN2, SLC45A1, SNAI1, SYS1, UBLCP1, YDJC

Column: ad-35-32-s001.xls-Supplementary_Table_1-Unnamed_18
Caption: one of the “psoriasis” or “psoriasis vulgaris” related trait were included in this study (**Supplementary Table 1**)  Supplementary Table 1Risk SNPs associated with psoriasis
Genes (49): ACO1, ADAM19, AKAP13, BLOC1S2, BTD, CAMK2G, CAVIN1, CDKAL1, CFL1, COG6, CSMD1, ELMO1, ELOA, ERAP1, ETS1, EXOC2, FBXL19, FUT2, ICAM5, IKBKE, KCNH7, KLRC1, LRRC43, MUC22, NOS2, PLCL2, POLI, PTPN2, QTRT1, RAP1GAP2, RDX, REV3L, RIGI, RMI2, RNF114, RPS26, RPS6KA4, SLC60A2, SLIT3, SPATA2, STAT2, STX1B, TNFAIP3, TNIP1, TRIM65, TSC1, TYK2, UBE2L3, ZMIZ1
